Gene lists read by software from the paper's tables and supplementary files (Rummagene). Names were converted to human gene symbols, whatever the organism studied; row order is not kept.

Genes (6): F5 F3 F8 ATP5PF F2 F7
Column: pone.0124447.pdf-0-Formulations

Paper: PMC4411051
